Paper: PMC3965205
Gene lists read by software from the paper's tables and supplementary files (Rummagene). Names were converted to human gene symbols, whatever the organism studied; row order is not kept.

Column: v1.xml-Table_2-Unnamed_0
Genes (13): CD14 IRAK3 MAP3K8 NFKB2 SOCS1 SOCS3 STAT1 STAT2 TLR1 TLR2 TLR3 TLR4 TRAF6
